Source: Rummagene, which extracts columns of genes from supplementary tables. Genes are given as human symbols even where the study used another organism, and not in the table's order.

Genes (2021): H1-3 P4HA1 CEMIP ALDH2 TRARG1 LYVE1 AKAP13 COPA ADAMTS1 SLC35G2 PLPP1 NR4A1 XPO5 PLIN4 NCALD FBLN2 BOC BIN3 SSBP2 ACO1 CDC42SE1 RASSF9 CEP68 UTP23 APOB F12 KLHL29 CAPN5 ANO6 RETSAT KRTAP21-1 ADH1B HMBS AQP7 DAPK2 PRELP CELF2 PLK4 OAF GPRIN1 EXO1 NLN DCLK1 HSD17B11 H2BC9 DMGDH INSL5 CD300LF PDE7B RCC1 APOLD1 TOPBP1 P4HA2 HYLS1 TDO2 VWF MGARP WSCD1 PODN H1-2 SUV39H1 TSPAN8 ADAMTS5 N4BP2L1 SCARA5 STT3A ATL3 RNF150 CEP85 ERO1A BUB1B CD209 FMOD KLHL13 GOT2 ACCS NUP210 FHIP2B ZNF577 PFKFB3 CDCA4 PGAM4 ANKDD1A CTXN1 DPYSL2 ZNF672 TTYH3 PTP4A3 P3H4 TFPI2 CTIF ZNF394 NRXN2 PPP2R1B KIF7 KBTBD11 USP38 ROBO3 ESM1 PLAAT5 NRAS KIT BRI3BP MAL2 GDPD5 THBD TMEM87B MAMLD1 CSRP1 NACC2 SMS EBP EEPD1 RSPRY1 ADAMTS18 LHCGR NDN HMMR SSPN SPATA22 CCBE1 FOXO1 RGS5 NIT2 VPS36 H2AZ1 TNN FZD4 CKAP2L GLYAT FMC1 PITX1 FNDC4 TBC1D2 ZNF423 RFX2 MPHOSPH9 CSRP2 TOR2A SMYD3 TINAGL1 MEOX2 CRYBG3 ESPL1 FAM111B SEMA3G NRN1 ASPM TNNT3 HOMER3 LPAR6 PCDHB4 LGALS12 PYGO2 C1RL DCUN1D3 RASA3 FRMD4A EXD3 TNFRSF10D KLF6 RCAN1 HSD17B13 EGR2 NUDT16 PDK4 NISCH RNFT2 GK ACTG2 FAM3D CCL16 CCN1 MGLL PIGZ FLNC NES CRYAB MEOX1 EMX2 KLHL30 RCE1 ANK2 ZMYND19 ZWINT SLIT3 RIMKLB MAP7D3 TAC1 TNS1 RPL29 FAM149A DLL1 TUBB6 KNTC1 PLIN5 EIF1 HSPB6 ATP1A2 FCER1A ROPN1B FNDC1 IL11 HSD17B10 IER5L CXCL12 SIK2 DNAJC18 PDE3B FIGNL1 CBX5 FXYD1 SGCG NDUFS2 CRB3 COL12A1 SPP1 CSRNP1 SUSD4 STXBP1 ANO3 GJA4 DPY19L2 TNNC2 FOS RBPMS2 LEO1 TDRD6 SEMA7A PRLR HMGB3 NRROS BMX KIF20B SGO2 CDK5 SGPL1 DBNDD1 GRM8 TMEM178A DGAT2 IL6 MRPL14 KIF20A ANTKMT EPAS1 LRWD1 BCL2L12 LIN52 ECT2 TGFBR2 MRPS23 ITSN1 RARRES2 TPX2 NEIL3 LRRC45 PCDH17 PECAM1 CHL1 CEP112 FAM110A ELAC1 ABCG2 ADGRL2 USP47 RACGAP1 H3C4 PCDH18 TARDBP NLGN1 KCNE1 DNASE2 ACOT8 CAPN1 KIF4A PRR11 HOXD3 ZNF281 SLC25A22 RPL13A KCNIP2 RBMS3 CDKN2C LONRF1 POC1A NAALADL1 SLC27A1 ZNF213 CLEC14A CES1 GARRE1 MYLIP PSMD9 NEDD9 CENPU INPP1 PTPRB LMBRD2 AP1S1 CAPG GNAI1 CDT1 PTGER4 MRPL17 SNX21 SPDL1 CAPN11 ITM2A TMEFF2 EXO5 RBM12B PNPLA7 ZMYND8 STAMBPL1 MIGA1 CFLAR HNRNPA3 TMEM138 MAP1LC3C DDX6 TNIK SNCAIP STBD1 CIDEC P2RY12 TNFRSF18 CAMK1 RNASEH2A RTN4 ITGA11 KLB HABP4 MFAP4 MOB3B AADACL4 SORBS1 SLC4A2 RFC2 LYPLA2 ALDH18A1 TLE2 SLC35F2 SLC25A20 KANK3 ARPC5L COL1A1 PLEKHA4 SH3BGRL2 SLC9A3 LAMA4 PCNX3 LRRC34 PPP1R16B ABCB1 BGN ZNF816 TBCE GNG7 DCTPP1 PTTG1 SEL1L2 CKS2 HSD17B7 NR5A2 NFIB SYNM RAB25 TMPO CORO2A MYCT1 KIF18A MTMR9 GABARAPL1 SLC25A39 ABLIM2 ENTPD7 GSN LRRC8E ARRB1 BLZF1 CCR10 SERINC1 MAPKAPK3 CSN1S1 CD302 TMT1A RBP4 TPPP CTNNAL1 RHPN1 FKBPL CTSD ZNF662 SAMD1 DACT2 APBB3 STON1 FEN1 COLEC11 NUF2 TCF7L2 KLF9 MT1E ADHFE1 ADH5 MAPKAP1 ATP8B1 AKR1C3 DEFB124 COL5A1 ABHD1 HSPB2 OXGR1 FGFBP2 DNAJC9 ABCB8 SLC2A1 CYCS MRS2 ADH1C CHRDL1 RHBDD3 SPRY2 AGPAT2 CMA1 PDLIM7 TIE1 NGFR SHTN1 TIGD5 CHPF2 FERMT2 COL21A1 STK26 PHEX RBP7 DNA2 LSM4 HOXC11 ANTXR2 PLA2G5 SPINT2 ECHDC1 STRBP PCK1 MAD2L1 GIMAP8 LDB2 CCL21 LNX2 PLN F10 H4C12 ZNF69 MCM10 ORC6 COL10A1 APOOL SKIL SLC7A10 CIP2A CA3 CD34 SQLE EHBP1 STX3 AP5Z1 NKX3-2 PPP1R15A SHKBP1 NRIP2 GTSE1 BAGE5 COL11A1 RALGAPB YPEL4 GABRE MLXIPL CDH5 LSM14B PRPH FAM89A PDK2 FGFRL1 MCM4 PLAGL1 OLFML1 OXCT1 HYOU1 COX4I2 ACADL ZNF239 E2F7 SIX4 SOX7 ARHGAP5 STX1A ULBP1 TPI1 NDUFAF7 DOCK5 ATOH8 MMD GLDN BCHE H2BC5 CSMD2 CCDC3 YIF1A MARCHF1 PLTP ZNRD2 SIAE DHRS3 CANT1 PDE2A TMEM37 ALDOC USF1 CLDND2 HASPIN COLEC12 RNASE4 PDE1A CAV1 DNAJC3 GJC2 MRPL15 PGM1 GGCT CKMT2 NPHP3 ALG10B ELMOD3 RGS2 PTGDR2 MXD3 FAM162B CYP4F12 FASTKD4 BUB1 PYCR3 GINS4 GALNT15 HDC IGFBP6 HOXA9 DENND2A CLEC3B CARD10 PHLDA2 ITGA9 MXRA5 PHYHD1 CCNE2 PLPP3 GFPT1 SEC22B ESAM ENPP1 AKT1S1 PHKG1 ALG1 RNF125 PLA2G12A CCDC137 OGN SPHKAP TEKT3 SMPD2 MMP14 PRMT7 ZFP36 RAB31 CCT5 F13A1 RPUSD1 LIPE ZNF366 LCAT CETP CPA1 GPAM SLC52A2 OAS2 PID1 PTK7 GYG2 SLC41A2 RXRA ADGRA2 LARP6 MRAP SGCE ABLIM3 PLA2G4B FBXO28 FBXO41 CAVIN2 RASD1 ANKRD29 CDC20 NUSAP1 HBEGF NPR2 CC2D2A C7 TAF6 PDE1B LAMA3 PTPRO SULF1 SHROOM2 LRCH2 KLF15 ST6GALNAC3 STS DOCK11 TCEAL7 MYH11 EDNRB PDZD2 KCNT2 GREM2 KCNB1 SIDT2 RBPMS ZBTB20 KCNK12 ARL4A CSTF2 TDRD10 CRYZL1 ITGB1BP1 ANGPTL4 ADH4 SRP9 WASF3 COPB2 GIMAP6 MCM7 GFRA2 TIAM1 COQ8A MND1 OSR1 ACKR3 FAP POLR3K BCL2L2 BLM NTRK2 ANGPTL7 RCBTB2 TRIM65 FGL2 GAS2L3 TYMS EPB41L2 HMGCR EDN3 MTG1 SCAMP3 EGR3 GALNT16 ETFDH CERCAM PJVK PKD1L2 SLC7A5 PBX1 NDC80 RUMY4 CLEC4G RILPL2 PECR H3-3B RNF157 VEGFC SLC9A9 DEPDC1 CD36 SRL DSP ADCY4 JAM2 PPP1CA PHYKPL PLSCR4 NECTIN3 CBLN1 ZNF14 MCM6 PLA2G2A CEP43 PANX1 OLR1 PAFAH1B1 TESMIN STX12 DLC1 ALAS2 SH2D3C MTFR1 MMP1 DEPDC1B SLC33A2 HSPB7 ZNF106 PRCC CTSA TMEM91 STAT5B TCF7L1 GNG2 PBK PRC1 TMTC1 CORO2B FXYD6 EFNB1 ADAMTSL3 SV2B EZH2 PARM1 FHDC1 SPART PAK3 H4C5 MTARC2 NME1 AMACR GUF1 NMUR1 PPID SELP RAP1GDS1 SNRK TMEM45A RNASE1 DPY19L4 G0S2 TRIP10 REEP4 MTA3 PC DTX3L ESRP1 SLC14A1 MRPS34 YDJC FAM184A FLI1 BPNT2 CHTF18 SAA4 ST14 SHMT2 PCLAF KDM5C ALDH1A2 TMCC3 RAD21 VIPR1 FGF7 ABCC9 SLC27A3 CELSR3 BRCC3 YIPF2 CLU CYBRD1 CLN3 HELLS B3GALNT2 NOTCH4 PLEKHH2 GPRASP2 EGFL6 UFD1 SLC25A18 ATP6V0D1 PDLIM4 SAMD5 POLR1G PENK PARP1 GALNT5 VIT RFC4 KIAA0408 VARS2 TFB2M CES2 TBC1D2B ZDHHC24 GSTM2 CERS6 HBA2 PPARG LDHD EFEMP1 ANKRD35 COL3A1 MMRN1 ZNF124 CCDC69 GGT7 ARID4B DONSON ZNF668 TMEM47 ACADS MARCKSL1 TMBIM1 ARFGEF2 CCDC124 SLC39A11 NECAB1 NEK2 CBX7 TSPAN7 CPS1 IFI30 ACAD11 KIZ PALM C1QTNF6 C4BPA RRM2 CYGB TICAM2 BHMT2 PGK1 HLF CDC14B ARHGAP20 C2CD2 UBE2T CCND2 IBSP PLEKHM1 XYLB STMN2 KIF17 SCN2B ATF5 KIF1C PYCR1 FAM181B SLFN13 H2AC18 NR3C2 BIRC5 CCT6A THBS4 AK3 PLK1 FUBP1 TIMM17A TOMM40 CASK TRAIP ABCA9 EBF2 ETV2 VGLL3 CALCOCO1 CDC42EP2 YPEL3 GAPDH MINPP1 MPL KLF10 SPC25 CENPN CLDN15 CENATAC NAP1L5 CHST7 MMRN2 DYNC2H1 TAF13 CLMP GAA CDC45 PPAT HOXD9 ENC1 SLC12A8 MINAR1 KDELR2 CRY2 ATP5MC1 TLE4 EPB41L5 NR1H3 ALYREF PEAR1 CX3CL1 ITIH5 PLAUR TOR1AIP2 MPRIP ACACB EBF3 COLGALT1 EFHB UHMK1 NCAPG PRICKLE2 PGAP1 PLXNA3 COX7A1 PRUNE2 H2BC11 GFUS IL17D SPRY1 SOX18 E2F5 GPER1 PCSK5 KDELR3 DNAH14 AMMECR1 SEMA3E CNTFR CILP2 HSF2BP EIF2AK1 BMP2 ID1 PGA5 TIMELESS STX6 ANKRD33 UNC93B1 GPR84 FREM1 DAAM2 APH1A CST1 ARRDC4 ARF4 RERE PGP TAGLN2 CDK5R2 AVPI1 TROAP ADIPOQ NOD2 PPP1R14B CCNB1 CCNA2 DCBLD1 GPSM2 CEP55 SKA1 LPL TP53AIP1 LRRN4CL FMO2 CLEC5A KANK2 AURKA FADS3 EIF1B FCGR1A GRHL2 AHCY ADORA3 ATAD2 IGSF9 CA4 ECE2 LPP MFAP2 ZFP69B LRFN5 SOCS3 NMRAL1 POGK RCAN2 ACSS3 NOP56 HEATR6 RSRC1 FBLN7 REM1 CADM3 SIK1 HOXA2 CACHD1 IL33 ID4 ISM1 TAL1 FHL5 HAS1 ANGPTL1 GPC3 TFRC TMEM191B TMOD1 C1QTNF7 CCNB2 KDM5B WASF2 AGMAT VMP1 TMEM79 DIS3 SCN4A BMP2K USHBP1 TGFBR3 PDGFD TEK APAF1 MAFF SNAP47 CLDN19 ESYT1 SLC26A4 EHHADH MT1X PPM1F NDC1 HBZ NUBP2 EMC9 GNG11 FRK ST6GALNAC1 PTGDS SERP2 TBCC FABP4 ARID5B MYOC CYP46A1 PKIG E2F3 ZNF541 MMP27 SPOCD1 B3GAT3 PPP1R14A NTF4 CEBPA NAALAD2 CCDC134 MMP10 TF EGR1 IFT57 KCNAB1 SPC24 SDHC APCDD1 FRAT2 RAMP2 SHANK3 UCHL5 SOD3 LOXL4 GLA CENPA DHDDS ADH1A FBXO5 KL SLC16A6 POLA2 ARF1 HSPA4 SSX2IP SERPING1 TOMM34 TMEFF1 SLC50A1 TMEM18 RALY FRY CIRBP PRDM8 IPO7 BCAS4 SDF2L1 CORIN CNNM4 SLC22A3 KIF5A MESP1 PTPRM CELF1 CKAP5 THOC6 DPM2 MTPAP MYLK SRPRB EBF1 THSD1 ATF6 RUSC2 KHSRP ZHX3 CYP11A1 SNCG WDR27 MMP23B MYO16 GPBAR1 NDE1 PPARGC1A SACK1H HJURP ABHD6 ATP6AP1 CCT3 BOLA2 ANLN MRPS17 SYNPO2 RSPO3 AURKB TK1 COPE TFPI PZP P2RY11 HOOK2 LENG8 PROS1 CD300LG PSRC1 NEGR1 MCM2 NTRK1 GRK5 COL1A2 CCL15 TNMD PRIM2 AMY2B MECP2 BCL9 ABCA5 TIMM17B ZNF219 SMOC2 ARHGEF6 TESC NANS PRR4 LAMB2 EEF2KMT TMTC3 OSBPL1A MAMDC2 RASL12 ADAMTSL4 MGAT4A P2RX4 RANGAP1 HSD17B6 SH3BP5L SPAG5 PTGIS VEGFD LMNB1 FGF2 PDRG1 STARD13 CHEK1 IGSF10 MAPK13 CAVIN1 PI16 LRRC15 HNRNPL C1QTNF9 CRTAC1 INTS7 LMO3 PAFAH1B3 PDIA4 CENPP HRCT1 DIAPH3 CIDEA INCENP ST6GALNAC6 MAN2A2 NR2C2AP SKAP2 RCAN3 RECK PSD4 ASPSCR1 SRPX CHAF1A DARS2 ABHD17C GMIP ADM2 CDO1 CFH NTAQ1 DTX2 CALU GIPC2 BRMS1 NMB FAM91A1 AGTRAP FOXN3 EID2B ADCK2 ARHGEF10 LPAR5 TMED3 IDE RNF213 MTX1 SLC35A3 GFOD1 BRAF NNAT NCAPG2 ATP13A1 PPFIA4 SEC23IP NIPSNAP3B THYN1 TGS1 KCNMB1 KLF4 FANCB ARMCX4 UBQLN4 KLK4 YIF1B MMP11 NFATC4 C6 LAGE3 RPS6KB2 PLCXD3 NAV3 RMI1 DRD4 IGF2 SALL4 ADAMTS8 PTGER2 ID3 KCNA5 PLCD3 MAB21L1 KPNA1 ADAM8 FAM13C TWIST1 CASQ2 MSR1 SPCS3 APEX2 B4GALT6 SHE PIK3R2 HDGF FAM107A RBM33 RNF186 SNRPB NIPSNAP1 AKR1C2 SLC6A6 GSPT1 PLAC9 SPIN4 KCNJ16 KRTAP6-3 PNPLA2 GJB2 NTN5 GYPC PPP1R12C MAOB SLC4A4 CRHBP COG5 BOP1 TSHZ2 MIA XPNPEP2 STT3B TNNI3K CFC1B ELMOD2 ATP8B4 F3 LRP1 CTHRC1 DTX1 VAMP8 RELN ABI3BP PLAAT3 FHL1 LEP MUSTN1 DEFB132 EPN3 OIP5 METTL13 COQ2 PER3 CEBPD FIBP ABCA10 KIF15 TRIM24 CENPO MICB ZNF346 DMRT2 MAP3K12 CTPS1 SYN2 H3C10 SASH1 LRRC2 ITPKA ECHDC3 GNL3L BIK MAML2 HAGHL TACC1 PINK1 CCDC85A TTLL12 CDCA2 JUN FAM110D ZDHHC17 CNIH4 DMRT3 SLC35B1 MECOM TMEM140 LGALS3 H2BC12 IFT56 BHLHE22 RECQL4 KLHL3 ACBD3 EMCN GOLM1 NDRG2 AOX1 MPDU1 PHETA2 BCL6B EPB42 MYL7 ABHD12 ACSL1 KRTAP21-2 OSBP2 SERPINF2 VIP PLPP7 ASPHD2 HYAL3 GDF10 CDKN3 ANXA1 KLF2 FRMD3 ARHGEF15 TPPP3 SLC29A4 PLPP4 TLE3 NUDT16L1 TAF5L ARHGAP24 CFD COLGALT2 SUCLA2 RABIF LMOD3 SLC19A3 ATF3 PHLDB1 DENND4C PRDX4 JPT1 CDCA8 ARAP3 CDH23 NPFF STIP1 ITPA PRKDC PDE1C HPSE ZDHHC12 RAMP3 PFDN6 EME1 ACSS2 TXNIP TLCD1 PGAM5 SLC11A1 DMTN WDR86 EPHB1 RRP15 GSTM5 PRRC2A ZNF395 ECHDC2 EEIG1 POLE2 RUNDC3B EIF4E3 CFI HSPA12B MOGAT1 E2F2 DTL PIMREG CYP2U1 IGF2BP2 GSDMA GIMAP7 WDR19 KLHL21 ACAT1 CHPF SRPK1 LYPD1 KIF24 ACAA2 PKD2 SEC61A2 PLXNC1 SDSL NR2C2 MSRA PLPPR4 SRXN1 GHR FOXM1 STAT5A NSG1 KIF25 HMBOX1 SDS EPHA2 LRP1B MOCS1 MYOM2 DNASE1L2 TEF ALDH1A1 LIN9 ARFGEF1 CLCA4 ITGA7 ZNF771 MME LIMS2 GEM SOX17 GSTM3 KCNE5 AASS MYO5A IQCN SH3D19 RAPGEF3 MYOT KIFC1 SCN4B MGAT3 TXNL4A NXNL1 TPRG1L CUTC GCOM1 PKN3 LGI4 LMNB2 FOLR2 GPX3 IFI6 CDC25C KIF2C ENPP2 ADRB2 GIMAP5 GPT ACP5 ZDHHC20 GATC HADH EHD2 RNF115 TNFSF4 MRAS FBXL6 STARD8 RRAS AOC3 FCGRT SMAD3 SLC17A7 DPP3 F11R MIIP MYL9 DUSP1 MTFP1 HS3ST3A1 FAM117A SLC19A1 YME1L1 ESD FOSB FARSA STAT6 ARL16 ZBTB16 CENPK HEPACAM SMYD1 CLDN5 KCNJ13 STOX2 TUBG2 CXCL2 DHCR7 RGMA KLF11 PELI2 PLEKHA7 STX11 TLN2 FLAD1 SAA2 BMP6 OPTN ASF1B SNRNP200 ZNF687 TRIM68 GPD2 HBG1 DLGAP5 CAPN3 TAMALIN MC5R MYB LIFR STAB2 MT1M CENPE HBB HSDL2 RHOB MARK2 MRPL55 LRRC3B AHNAK AKAP12 TMEM132A CD59 EDN1 ETS2 LAMA2 NUDT5 CAV2 SLC25A15 SVEP1 HSD11B1 RNF187 BTNL9 TMEM88 NMT2 PHKA1 ARHGAP19 POSTN PDZRN3 LYSMD1 CPLX1 TMEM160 MCAM CDCA3 PPP3R1 TRIB3 CDK5R1 GOLGA8B PKMYT1 MKI67 MYH3 AFAP1L1 HBG2 ZC3H12B ASPA TBX15 ANGPT1 RND3 PSMD14 ANG N4BP2L2 FANCD2 EPRS1 ADSS2 SFRP1 RAB3C CYYR1 ACSM5 ARHGAP11B EID3 CPXM2 DPYS PSD2 SLC25A27 CLN8 PLIN1 SGCB PTGES2 B3GALNT1 KNL1 CSE1L MRPL42 PFKFB4 LHFPL6 COL14A1 MMP28 RPL8 NTRK3 UNC5B DOCK6 SEC24D ORMDL2 RHOJ KCTD14 SPTBN1 ICAM2 CEACAM6 PKM KPNA2 TRIM59 CCN4 ABCA8 NECTIN4 SPARCL1 ELANE LETMD1 OPRPN PER1 H2AC21 CDC25A FKBP4 SNCA ORC1 WNT11 LIPH CTSG NEK6 ACBD4 ACVRL1 ROPN1 EMP1 RAI2 CEP104 DDB2 CYTL1 CLDN11 IDH2 GPIHBP1 RBM6 ECM2 POLQ PLA2R1 SOCS2 PFKFB1 ADCY6 GORAB NGF PYGM MMP3 RRAD KIF14 UFSP1 CNTNAP3 DUSP19 SHROOM4 SLC25A40 FLVCR1 CLXN CENPF RHBDL2 TNS2 VOPP1 AVP ZMPSTE24 NHLRC2 BPNT1 MELK PAQR4 CREB5 MTARC1 LEPR SLC6A12 IER2 MSI2 SMPDL3B UCK2 CSNK2A3 NOMO1 LYPLA1 THSD7B CDCA5 ADGRL3 RGL1 CENPI TMEM68 RBM17 MIF PLEKHN1 GBA1 STXBP2 NPY5R H2AC17 EZR DPCD PAMR1 NSMCE2 LMOD1 CD93 CTSF COL24A1 PSENEN CCDC107 ADGRB3 BAX CCL2 RAD51AP1 SULT1A4 LCN6 GRN KIF26B LRRN3 TSPAN3 FLRT2 ARFGAP1 CRIM1 IL17B EPYC ZNF296 CNN1 TTK AQP1 STIL WNT2 BIN1 HOXA4 KLRF1 PPP1R1A MMP13 GINS2 TMEM236 COPG1 ABCA6 MICAL2 NOLC1 IL11RA ROBO4 OXTR MAN2C1 AADAC H4C14 CLEC1A GPR137B PCDH9 HRC CDCP1 PCOLCE2 H3C7 SLC2A6 TTC38 PARS2 POLN C1QTNF1 ACVR1C CCNL1 RIPK2 ARPC1B SAT2 SELENOI DCLRE1A MPDZ PRRT1 CAT TMEM9 NQO2 SLC16A7 ADGRF5 NECTIN2 DPT MYC CXCL14 SAA1 CLIP4 A2M ECH1 LILRB5 ALPK2 HOXA6 CENPL SHMT1 PLCL2 CD80 TUBB3 SYT15 TSPAN2 ANTXR1 MYOM1 SLC38A6 GIMAP1 TMEM100 ERCC6L SBNO1 MTHFD2 TMEM54 PPEF1 MFNG RYR3 HAVCR2 PLEKHB2 UBE2C TDRD1 FBLN5 SLC16A3 MRPL13 PGM5 PIP4K2B CKAP2 IRS2 HAUS8 SGO1 KCNIP1 GPRASP1 PCCA IGF1 ANGPTL2 YWHAZ CDKN1C UGP2 GGT5 KIF11 GPD1 MSX1 LTBP4 AMT SEPTIN4 LRRC42 FZD5 HBM FAM13A CYP26B1 H2AX HOXD8 GMPPA INMT WNT7B SULT1C4 ALPP ALDH1L1 B4GALT3 FUT6 TRPM6 SORBS2 MATN2 IL1RAPL1 AVL9 SGCA AIFM2 TRIP13 ZEB2 ASB1 HYAL1 SACK1D POLR3GL MSRB3 RHOXF1 LMO2 LPIN1 SEC23B PLEK2 HNRNPU LEF1 TOP2A TCF15 KMT2A SLC25A34 PSPH GSK3B MAOA HACD3 CTF1 CCNE1 CDC42EP3 GLO1 MORC2 EGFL7 PAPLN TTLL3 KIF23 PGM3 H4C8 FBXO31 HEG1 HMG20B PMM2 NAXE SCN9A METRN DNAH1 SNX1 DYNC2I2 CYB561D2 TIMP4 TPO ENTPD4 EFNA4 AK5 FN1 TXNDC17 PTH1R SFXN1 MTFR2 DNAJC27 PSMD5 B4GALT7 ARID5A NPTX2 CDC42EP5 AP4M1 HOOK1 PLEKHF2 ARHGAP31 S100A1 AIF1L EGFLAM ANGPTL5 ACKR1 COL5A2 G3BP1 AFMID RUSC1 RASIP1 EFR3B PUS7L VAMP3 TMED9 GPR146 DNAJB4 GRTP1 MRPL12 SCN11A ZNF83 BDH2 PXN ZWILCH THRSP UBFD1 FANCI EFNB2 DNASE1L3 PELI1 HOXA5 POMC UHRF1 WBP4 KCTD5 CCN5 ISCU CENPM APOD SAMD14 DNASE1 DOP1B SYNDIG1 MBOAT7 RDH5 IL4I1 PPIL1 CLIC2 CDS1 EVPL POLB H2AC20 ZCCHC24 CCNF RPN2 SCRN2 ZBTB41
Column: 41598_2019_46261_MOESM2_ESM.xlsx-Supplementary_Table_S4-GENE
Caption: gene expression profiling and for validation by quantitative reverse transcription PCR (qPCR) (Supplementary Tables **S1**)  Final revised supplementary tables sheet

Genes (1426): MMP1 ANK2 ADAMTSL4 TRAPPC9 DARS2 FOS MCCC1 FAM110A LRWD1 CDK5R2 SLC17A7 IFT57 H2BC11 MPL LRRC2 SDSL FAM117A FIBP FKBPL PAQR4 EFHB RPL8 SLC52A2 PAMR1 NUTM2A MYOM1 PGM3 GIPC2 MIF PBX1 ELANE KLF11 SRPK1 HSD11B1 BMP2 ATP13A1 FEZ2 ADH4 RBPMS SNRPC THOC6 NDE1 OSR1 CLDN11 TACC1 KIF20A MSRA PHKG1 ACOT8 KIF26B LYVE1 SIX4 ECH1 ZNF83 SLC25A22 FZD4 TMEM160 ENTPD7 TESC NAXE TSPAN7 TNFRSF10D DTWD1 CDT1 SLC39A1 ICA1L NEGR1 CCT3 KIF5A ADRB2 ACSM5 NAA10 UFD1 CDC14B ZNF816 CDO1 ATP6V0B ADAMTS5 COX7A1 ECE2 AGPAT2 DNAH14 RASL12 ECT2 EBF1 EIF2AK1 TRIM27 LEF1 INMT SKA1 UFSP1 FBXL6 MEIS3 CCNB2 DPM2 F12 IGBP1 LAMA2 CENPF RNF125 GMPPA H2AZ1 SEL1L2 RPUSD1 H4C5 TMEM178A ARPC1B ATP1A2 ZNF281 FKBP10 SAA2 CA4 CNTFR SERINC1 TNFRSF12A WNT11 PLAU OIP5 HOXA4 KIF14 CSMD2 HOXC11 CCNA2 RILPL2 SGPL1 MGLL KIT SLC9A3 GALNT16 SLFN13 ZNF541 COL5A2 PLXNA3 PPWD1 S100P COL24A1 GFOD1 CYGB N4BP2L1 EPHB2 TAL1 GPD1 LEPR MND1 FN1 H4C8 TBCE PPME1 TARDBP SNRNP200 BMX RNF187 BCL2L12 MTFR1 P3H1 RERE ELMOD3 APOLD1 PDZD2 GMIP KLK4 RHOJ NNAT TIGD5 N4BP2L2 MIIP POLA2 TTK PGA5 SNAP47 PARP1 TMT1A HSPB6 TMEM184B P4HA2 TPI1 LIPE RAB11FIP2 INTS8 ARRB1 PTP4A3 PTGES2 CLDN19 RABIF MAPKAP1 MC5R HNRNPL ADGRB3 C1QTNF7 EHHADH CCNL1 EVPL CPSF1 ETS2 SLC9A9 SHKBP1 MRPL13 ALDH18A1 PZP GRN PNPLA2 STRBP MAOA CLEC11A CKAP2L IGF2BP2 SPC25 CDH15 THRSP FREM1 CRYBG3 PROS1 INHBB PKMYT1 NECAB1 P3H3 C1QTNF9 RGL1 HMGB3 GPIHBP1 F13A1 UBE2C SGO1 FAM149A HOXA6 LIFR FABP4 LEP RNF157 TYMS IGSF10 KLRF1 VAMP8 PCDH9 SHMT1 RUMY4 CENPL KHSRP TCF7L2 SYT15 TAF6 RBM5 AP5Z1 OPRPN MFAP2 RAVER1 SCN11A CADM3 CDKN1C ANKAR PPARG BIRC5 SACK1D ANKRD29 KLHL29 STBD1 BIN3 CLEC5A PCDH18 CHEK1 SEMA3G SV2B LDB2 PLEKHA7 KIF23 GDF10 CDH11 LETMD1 KCNIP2 ZNF366 PDIA4 PSD4 APOOL ZNF395 AMY2B TPX2 CAMK1 FZD2 ALDH1L1 H2AC18 SAT2 SLC16A7 AVL9 KIF25 CCDC134 POLR3K PRR11 PER1 ISCU SLC35G2 SCN4B PPP6R1 SNCA TBX15 ACACB TTLL12 HMBOX1 DMRT2 UNC93B1 MATN2 CEBPD SLC36A1 CDCA2 SEC61A1 EPHA2 PPP1R14B ADH5 PLEKHH2 CDCA8 PGP HMGCR TMEM208 EIF1B CILP2 NAV3 PFKFB1 MMP28 SLC25A20 SGCG ZDHHC17 TRIP13 SAMD14 COPA NME1 MMRN2 ZDHHC12 DMGDH NFIB DCP1A IFT56 TGFBR3 NRIP2 CCL16 PLPPR4 ROGDI EGFLAM KIF11 ACSS2 H2AC17 WSCD1 CENATAC THSD7B ARPC5L TSPAN3 PLK1 RPS6KB2 PGAM5 CPA1 JAM2 OXGR1 EBP STIP1 TCEAL7 FGF2 PDK4 AHCY PRR7 PLPP1 DTL BHMT2 SHROOM2 ACAT1 MT1X GYPC ELMOD2 CSRNP1 FUT6 HSPA4 OLR1 HSPB2 ATOH8 LYRM1 CBX7 SLC39A3 RUVBL2 ALDH1A1 ALDH1A2 PCCA WDR19 ESRP1 ESM1 NTRK1 SLC7A5 DENND5A ECHDC3 TGFBR2 UCK2 MTFP1 SLC4A4 ARHGAP24 ABCF1 NOMO1 LAGE3 PRMT7 B4GALNT1 LMBRD1 NME1-NME2 ARF4 FGFBP2 WDR27 CRY2 RNF150 CAD ANTXR1 VPS36 VAMP3 MECOM CLMP HRAS CIP2A SCRN2 BCAS4 MEOX2 GPRASP2 NACC2 TAGLN2 DCTPP1 H2AX PPAT BGN C4BPA MLLT11 AOX1 CKAP2 POLQ PRELP TOR2A DAPK2 SLC25A39 CMA1 CD36 KIF2C ST14 RPL37 PPP1R15A HBG1 NLGN1 TMED3 GPX3 KLHL13 CCNE1 BOC SOX7 SH3BGRL2 EEIG1 PELI2 NPFF SVEP1 GPRIN1 SRL AGTRAP ACVR1C GPAM PSRC1 AP2S1 NAALAD2 SEC24D TAF5L CLDN5 KLF10 UNC5B PGM5 ABCA6 PHETA2 CXCL2 LRRC15 ATAD2 HOXC10 MAP7D3 ZDHHC5 TMEM132A ATP23 SLC14A1 BOP1 ITGA7 ABCA9 LIN52 ANGPTL7 DOCK11 MYLIP GNAI1 COL1A2 IGFBP6 AHNAK GPSM2 CRB3 MTX1 ARFGAP1 MARCKSL1 MPHOSPH8 GALNT15 CCDC69 SEMA7A ZNRD2 MGAT4B JUN KLF15 PMM2 EEPD1 DCAF5 MYOM2 IER5L PIMREG NMT2 GATAD2A CLU CENPE FEN1 NOC2L TYW2 CKS2 SNRPB MYCT1 RNASEH2A BUB1 CDKN2A CORO1B C7 EBF3 KIF17 LRRC34 H2AC4 RGS5 HAGHL KCNB1 TMEM37 MORC2 NTMT1 ARMCX4 PPIL1 EPN3 IL11RA LARP6 ANKDD1A AADACL4 NSMCE2 VIPR1 IL4I1 HRC CREB5 PAK3 OXCT1 PTGER4 PODNL1 ZCCHC24 FKBP4 TCF15 LMO2 FLAD1 HS1BP3 DPT PDLIM7 ACADS HSDL2 ORC6 HSPA12B SAA4 KANK3 TRPM6 ZNF469 GLYAT TMTC1 MXD3 SLC38A7 CYP2U1 CAT HSF2BP KL MRPL17 BDH2 F11R TSHZ2 METRN NFATC4 SDS PKD1L2 COG5 UBE2T KIF20B FOXM1 UHMK1 YIPF2 APEX2 ACKR3 GREM2 CENPA ESPL1 TFRC CTSG PTGDR2 ATP13A2 PAFAH1B1 SEC61A2 SLC19A1 TMCC3 POLE2 AIFM2 DEFB132 SPOCD1 MUSTN1 PLAUR UPF1 MXRA5 NMB NDC80 ZNF493 CAVIN2 RECQL4 FNDC1 CRHBP DNASE1L3 GPC1 FGF7 PCLAF DTX1 MICAL2 CRTAC1 LYPLA2 ETFDH ROBO4 ALDH1B1 ZBTB9 CFH PKN3 PYCR3 CHPF RABAC1 DBNDD1 MPDZ ARHGAP5 H3C7 XPC NUTF2 CLDN15 NIPSNAP3B BRI3BP KDM5C YIF1A NFIA DAPK3 CAPN11 FAM107A CENPM TDRD6 IL33 COL10A1 CORO2B TMEM141 ST6GALNAC3 ZNF672 ACBD3 EPB42 RNASE4 PCOLCE2 TK1 ADAMTS18 CYP11A1 MED25 AQP7 CAPN3 ABCB8 PAN2 LHFPL6 YIF1B GABARAPL1 SMPD2 GBA1 LYPD1 NCALD PTTG1 PBK DMTN PTK7 ADH1C SRPRB CCBE1 TXNIP SPAG5 HSPB7 CTIF CLCA4 HADH TRIM28 CYP46A1 RHPN1 BPNT2 RANGAP1 DNAJC3 KIF4A UBFD1 DMRT3 GCOM1 TFPT SLC24A2 LRRN3 PRRT1 H3C10 CHL1 TMOD1 HYOU1 RBP4 RAD51AP1 H4C14 H3C4 PNPLA7 RPL29 SLC19A3 TNNC2 HIBCH TNS1 USHBP1 ABCB1 NMUR1 SLC7A10 HS3ST3A1 ADGRF5 FRMD3 AOC3 PTPRB CSTF2 PRDX4 FYCO1 PECAM1 ARHGEF6 FAM89A CKMT2 TOMM40 PCDH17 AKAP11 PLA2G5 PWWP2B H2BC5 PFKFB3 MECP2 WDR41 EXO1 AURKA AKT1S1 VIP AKR1C3 MRPL14 EPAS1 CYB5D2 MYOC RHBDD3 CDC45 ASPM CST1 B3GALNT2 STAT5B ALDOC MYH3 PLAC9 DTX2 CNN1 SAMD5 CTXN1 SRPX FRMD4A MMD GPR146 TDO2 KCNH8 SLC4A2 SORBS1 SERPINH1 MOGAT1 RHOXF1 TROAP MYL7 INPP1 LGI4 CCN4 VIT ZNF687 CEP55 LMNB1 ATL3 CFC1B AP4M1 CCNF VWF RFX2 CD59 FAM184A MYOT ABCA8 RYR3 ANGPTL5 BMP6 STXBP2 NPY5R COQ8A ZNF787 VCAN KCNT2 SLC25A40 FARSA LSR HOMER3 PDE2A H2AC20 CERS2 SYMPK ADAMTS8 TEK NOTCH4 NR2C2AP HSD17B10 STX3 TNNT3 ZMYND19 SALL4 USP53 SELP C1QTNF6 ADH1B PLSCR4 COL12A1 CALU DOCK5 AMT DLC1 DNAJC27 F10 MAN2A2 GPC3 PGAP6 ANTKMT EPRS1 MACO1 ITIH5 ZFP36 AKAP12 CTSD MCAM PRAME TMEM18 ASF1B LTBP4 PGM1 PITX1 CLXN PYGM ZCWPW1 LMOD3 ESAM PKM SCN2B RBP7 CIDEC NTRK3 FAM162B CA3 SIK2 BIN1 FLVCR1 UTRN EHBP1 COL9A3 SOX17 CELF2 CDKN3 POLR3GL ADM2 FHL1 POLR1G BLOC1S6 SLC25A34 EDNRB CES1 MYH11 LRFN3 MLXIPL TLCD1 CD300LG NCAPG2 H2AC21 TMEM63A NTF4 H4C12 LCN6 CFL1 ACKR1 RALY CFAP70 ACBD4 P3H4 KPNA2 NPHP3 SLC16A3 LAMA3 FAM3D MTARC1 RBM17 ABHD12 GFUS PLIN4 SPRY2 NEK6 ROBO3 RELN SLAMF9 TPPP3 SHMT2 COL3A1 RAB3C PID1 PAFAH1B3 MMP11 TTYH3 VPS72 CLIC2 GSN CASQ2 SLC6A6 FNDC4 DPP3 RCN3 GSTM2 ADIPOQ G0S2 PLPP3 F8 PDK2 PLEKHN1 TP53AIP1 GHR GNG11 EIF3L ZNF106 STX11 ITSN1 GSTM5 TMEM236 ACSL1 ACP5 SYN2 IMMP2L CEP85 CD209 TNFSF4 TMEM100 E2F2 HYAL1 HOXA2 PJVK SULF1 DOP1B KLHL30 CAPN1 MBOAT7 NR3C2 ANGPTL4 STX12 ATP6AP1 CCL15 ENPP2 SDC1 CD302 SLC12A8 FGFRL1 UGP2 SOCS2 MRPS17 ECHDC2 KDM5B PIK3R2 IL11 CCL21 CHST7 EHD2 NUF2 P4HB CYP4F12 APOB REEP4 PI16 CRYZL1 SLC22A3 KLF4 GARRE1 ARID5B PRELID1 GOLGA8B ACADL H3-3B PUSL1 ZNF25 MGAT3 NUP210 ITGB1BP1 PLAGL1 SUCLA2 IGSF9 GPR137 RRM2 TMEM191B HMMR FASTKD4 SPTBN1 PPP2R1B AASS SH3D19 ANO6 FAM110D SCAPER PFDN6 MAMDC2 RSPO3 SMS CENPK FOSB CDC20 CCDC85A RCAN3 PSPH PLCXD3 RCE1 LMO3 ZBTB16 TRARG1 DNAH1 PCSK1N ZNF296 MEOX1 RAI2 ARSI MMP13 AVP CD80 ST6GALNAC6 AKR1C2 SPRY1 C1RL SASH1 MPDU1 B4GALT7 ELAC1 COL11A1 PLPP4 SCN4A MMP3 BAX SAA1 CACHD1 GSK3B SHE POSTN COPE PDF TMEM88 RNF186 ECM2 ACAD11 ADAMTS1 EIF1 WNT2 CORIN CDNF SPART ABCA5 HSD17B6 EGR1 INF2 COL1A1 H2BC12 YDJC CERCAM STAT5A KCTD14 BCHE ZNF771 LHCGR RTN4 GNG2 PDE1C ATAD3A PDE3B GGT7 TPO KCNIP1 IL1RAPL1 AP1S1 MOB3B ABLIM3 SQLE CFD AVPI1 DONSON NEK2 EZH2 SLC33A2 LPIN1 CTNNAL1 CEP104 GPER1 DPYSL2 RALGAPB KLF6 AZI2 PGAP1 DYNC2I2 SFRP1 CTSA GFRA2 HDGF CLEC14A CCNB1 NR2C2 PYCR1 ADORA3 TMED9 DHRS3 ARMC6 KCNE1 CEP112 CAV1 HSD17B13 CDH23 MINAR1 TUBB3 ZNF394 SULT1C4 MTMR9 SNCG TNNI3K NXNL1 PLIN1 GPR137B AADAC MYO16 MRAP BRMS1 GJB2 VEGFD FOLR2 CLEC3B ABHD6 C6 PSENEN FADD GLDN RDH5 CCDC146 ADCK5 THBD RUSC1 TRIB3 KIF15 HJURP PCK1 SYNPO2 PLAAT5 LILRB5 AQP1 ACO1 CDCA5 STAMBPL1 MAN1B1 KCNJ13 PECR KDELR2 EFR3B STRADB KDELR3 PLEK2 CDCP1 NMRAL1 CDC42EP2 CLIP4 KCNJ6 NECTIN2 LOXL1 SSNA1 MMRN1 DDX39A BCL9 MAFF EMCN FBLN5 PELI1 LMNB2 B4GALNT4 TMEM63B ITGA11 APH1A MARK2 ABCG2 BCL6 CIDEA CCDC124 PLOD1 CCNE2 ARHGAP20 KLHL3 IL6 CLDND2 FOXO1 DGAT2 CEBPA GPBAR1 MCU HOXA5 HASPIN GUF1 NUDT5 SCARA5 ANLN CAV2 TNS2 ADCK2 MAPK13 SAMD1 INTS7 CENPN AFAP1L1 TRIM24 ACAA2 NTRK2 DEPDC1 GAPDH KLF9 GYG2 RPN2 SLC26A4 PPP1CA CDK5 APAF1 PEAR1 AURKB PCNX3 GTF3C1 CALCOCO1 TAMALIN SLC25A18 ACADM ODF2 MT1M HEPACAM EIF4E3 UTS2B LRP1B LRRC3B SCRIB IGF1 FMO2 MCM4 B3GAT3 COLGALT1 LPAR6 GSDMA PDGFD DACT2 SMYD3 SKIL CEMIP FAM13A ZNF668 RAPGEF3 H1-2 EPS15 TIMP4 TNMD CDH5 ASPA TMEM54 ANGPT1 ANKRD33 BOLA2 HLF RNFT2 IBSP RACGAP1 STARD13 ADH1A IL17B CYYR1 PPP1R14A DRD4 NR1H3 LIMS2 AKAP8L UBE2M PANX1 LGALS12 SHANK3 FAM91A1 BTNL9 NCAPG NUSAP1 CTHRC1 PRCC ALPK2 ALDH2 BRCC3 NANS WBP4 CHPF2 KLHL17 VARS2 CAPG TOP2A USP5 EZR RNASE1 ZDHHC20 MMP14 COL5A1 MOCS1 ZC3H3 IDH2 SPATA22 PFKFB4 ICAM2 LMOD1 DLGAP5 RAMP2 RETSAT GOLM1 RBM28 FAP KLB CDKN2C ANGPTL1 SMAD3 GSPT1 DIAPH3 CDCA4 ABCC9 SFXN1 MELK CPS1 RFXANK CRYAB ACADVL P2RY12 CHRDL1 SPP1 SCN9A CSN1S1 COPG1 PTCD1 TXNDC17 NMU ITPA CDCA3 UHRF1 CDC25C ADHFE1 ARF5 PLK4 LIAS MCM10 ATG14 SLC25A15 ATP6V0D1 LPL RRBP1 NHLRC2 STT3A TBCC ALG1 INCENP GNG7 CBLN1 OGN CYP26B1 TEAD4 PPP1R1A GPT NGFR CCDC3 KIZ MARCHF1 CNTNAP3 PRRC2A SNRK MAP1LC3C ST6GALNAC1 SYNDIG1 YPEL4 HBZ NR3C1 CUTC XPNPEP2 NKX3-2 NR5A2 SNX1 ABCA10 LRRN4CL ZNF219 B4GALT3 ARL4A POC1A DEPDC1B RASIP1 FXYD1 NTN5 MTHFD2 MSI2 EPB41L5 ADGRL3 BRAF FANCI PRC1 B3GALNT1 ABHD2 SLC25A27 TOMM34 TBC1D2 ARFGEF2 SACK1H KRTAP21-1 UBQLN4 ARHGAP19 GIMAP8 CLEC1A CLEC4G H2AC25 MKI67 ARHGEF15 COLEC11 TDRD10 ADCY4 KIFC1
Column: 41598_2019_46261_MOESM2_ESM.xlsx-Supplementary_Table_S9-Genes
Caption: gene expression profiling and for validation by quantitative reverse transcription PCR (qPCR) (Supplementary Tables **S1**)  Final revised supplementary tables sheet

Paper: PMC6620270 (part 1 of 5)
